Paper: PMC8287257
Gene lists read by software from the paper's tables and supplementary files (Rummagene). Names were converted to human gene symbols, whatever the organism studied; row order is not kept.

Column: Table_1.xlsx-Table_S7-Unnamed_1
Caption: proteins that were found in all stool samples at high abundance (Figure 9 and **Supplementary Table 7**)  List of the most abundant human proteins identified in the six human gut microbiota samples used for the STRING analysis  Click here for additional data file
Genes (32): ACTG1, AMY2B, ANPEP, ANXA2, APOD, ASAH2, CPA1, CPA2, CPB1, CTRB2, CTRC, DEFA5, DPEP1, EPX, H3-7, ITLN1, ITLN2, LGALS3, LGALS4, LYZ, MEP1A, MEP1B, MME, MUC13, MUC2, MYH1, PLA2G1B, S100A8, S100A9, SRI, TMPRSS15, UBC
